Paper: PMC6634423
Source: Rummagene, which extracts columns of genes from supplementary tables. Genes are given as human symbols even where the study used another organism, and not in the table's order.

Column: pgen.1008229.s006.xlsx-Supplementary_Table_6-Gene
Caption: associated with more than one gene or cluster. For results from all genes/clusters see **S6**  eQTL summary statistics for GWAS SNPs in COPDGene blood and eQTL p-values from published datasets.(XLSX)  Click here for additional data file
Genes (12): GSTCD PKD2 HYKK SGF29 CHRNA5 GYPE ADGRG6 TUFM SULT1A1 FAM13A CHRNA3 SULT1A2

Column: pgen.1008229.s007.xlsx-Supplementary_Table_7-Gene_Containing_Cluster
Caption: more than one gene or cluster. For results from all genes/clusters see S6 and **S7**  sQTL summary statistics for GWAS SNPs in COPDGene blood.(XLSX)  Click here for additional data file
Genes (11): EIF3C HERC6 CTSH FBXO38 SULT1A2 CDK11A PSMA4 IDH3A ADAM19 GYPB CYFIP2

Column: pgen.1008229.s008.xlsx-Supplementary_Table_8-eQTL
Caption: are shown in Table 3 and all CLPP scores > 0.01 are shown in **S8 Table**  Results of eCaviar colocalization analysis between sQTLs/GWAS and eQTLs/GWAS for the seven GWAS loci containing sQTLs.Colocalization probability scores (CLPP) are shown for all comparisons of SNP-gene or SNP-cluster with GWAS data with CLPP values > 0.01.(XLSX)  Click here for additional data file
Genes (7): PKD2 FAM13A HYKK SULT1A2 CHRNA3 GYPE CHRNA5
